Paper: PMC12368293
Gene lists read by software from the paper's tables and supplementary files (Rummagene). Names were converted to human gene symbols, whatever the organism studied; row order is not kept.

Column: mmc1.pdf-3-CKs
Genes (11): IL9, IL18, IL13, IL6, IL4, IL10, IL5, IL22, IL17A, IL2, IL27
